Paper: PMC11186360
Source: Rummagene, which extracts columns of genes from supplementary tables. Genes are given as human symbols even where the study used another organism, and not in the table's order.

Column: ijbsv20p2860s1.pdf-5-Gene_Symbol
Genes (8): NPR1, ALDH3A1, PTGS1, HKDC1, ST6GALNAC5, XYLT1, MGLL, GALNT15

Column: ijbsv20p2860s1.pdf-6-Gene_Symbol
Genes (9): B4GALNT3, GUCY1A1, BMPER, PLEKHA6, GCNT3, ASS1, ZBTB7C, ALDH1A1, PDE4B
